Paper: PMC7494802
Source: Rummagene, which extracts columns of genes from supplementary tables. Genes are given as human symbols even where the study used another organism, and not in the table's order.

Column: Table_2.DOCX-0-ANKRD10
Caption: corresponding chromosomal location of the CpGs located in the promoter region are listed in **Supplementary Table 2**  Click here for additional data file
Genes (5): BMP2, LOXL1, RPL39L, TMEM52, VILL

Column: Table_4.DOCX-0-Genes
Caption: expression survival rates of LOXL1, RPL39L, TMEM52 and VILL were significantly higher (Figure 6; **Supplementary Table 4**)  Click here for additional data file
Genes (6): ANKRD10, BMP2, LOXL1, RPL39L, TMEM52, VILL

Column: Table_3.XLSX-Supplementary_Table_2-Supplementary_Table_3_DNA_methylation-driven_genes_of_GBM
Caption: t-test analysis, we identified a total of 199 aberrantly methylated and differentially expressed MDGs (**Supplementary Table 3**)  Click here for additional data file
Genes (197): ACIN1, ADAM10, AKAP12, ALDH7A1, ALG12, ALKBH4, ANKRD10, ANXA13, APOL1, ARHGEF3, ARHGEF7, ARPC1A, ARRB2, ATF6, B4GALT6, BAMBI, BATF, BCAP29, BCL3, BGN, BIN2, BMP2, CABYR, CAPG, CARD8, CARM1, CASP8, CAST, CBFA2T2, CBX6, CD58, CDC42EP1, CDCA7L, CHST10, CHST2, CLIC1, CNIH3, COL6A1, CORO1A, COX7A1, CPNE8, CREB5, CROT, CTSB, CTSZ, CYFIP1, DICER1, DLL1, DUSP10, DUSP16, DUSP7, ECM1, EDARADD, EFEMP1, EFNB2, EMP3, EN1, EPHA2, EPHB4, EPN2, ESRRA, FABP4, FABP5, FBLIM1, FBN1, FBXL2, FNDC3B, FOXD1, FSTL1, FUT4, GAS2, GNAZ, GPR37, GPT2, GRB10, HHEX, HNF4G, IFITM2, IFITM3, INPP5F, JAM2, KAZALD1, KCNF1, KCNJ2, KCTD14, KLF11, LAPTM5, LATS2, LGALS2, LGR5, LMNB2, LMO2, LOXL1, LRP1B, LYL1, MAP3K14, ME1, MEOX1, MGST2, MIA, MIGA2, MLLT3, MR1, MTMR8, MYOD1, MYT1, NETO1, NFATC4, NFIA, NFIC, NHLRC1, NKD1, NMNAT3, NRIP1, NUAK1, OLFML2B, OPTC, OSGEP, OSM, OSMR, P2RY1, PACSIN2, PAK5, PARVA, PARVG, PCBD1, PCDH9, PDE4B, PHC1, PLEKHA6, PLSCR1, POLE4, POLR2F, PRF1, PTGER4, PTGFRN, PTPN18, PTPN7, RALB, RASEF, RCSD1, RHOC, RHOG, RIPK2, RNASE1, RPL39L, RUSC1, SACS, SART3, SCD5, SCMH1, SEC14L1, SERPINB6, SERPINB9, SGTA, SLC12A4, SLC25A20, SLC2A13, SLC43A3, SLC4A4, SLC6A9, SLC7A11, SMOC1, SNX10, SORT1, SOX8, SP100, SPI1, SRGAP3, ST13, STAT6, STX7, SVIL, TACSTD2, TBC1D22B, TESMIN, TF, TFCP2, THEM4, TICAM1, TMEM52, TNFSF13B, TPD52L2, TRAM1L1, TRIM58, TRIM9, TSPAN14, TSPAN5, TSPYL5, UGP2, VILL, VNN2, VRK2, ZDHHC1, ZDHHC4, ZHX2, ZNF436
